Paper: PMC5322611
Gene lists read by software from the paper's tables and supplementary files (Rummagene). Names were converted to human gene symbols, whatever the organism studied; row order is not kept.

Column: 12895_2017_54_MOESM1_ESM.xlsx-TabS1_sign_correlated_Genes-Unnamed_1
Genes (159): ACTR6 ADSS2 AK2 ALDH6A1 ANKRD10 ANKZF1 ARGLU1 ARHGAP17 ARPC5L ATP1B1 BAMBI BARX2 BBC3 BNC1 CALCB CAPG CBX1 CDC42 CDH13 CDH3 CDK5RAP3 CFAP144 CHCHD2 CHSY1 CLSTN1 COL18A1 COL4A1 COL4A5 COL4A6 COL7A1 COPS3 CORO1C CREB5 CRYL1 CTDNEP1 CTTN DCAF12 DCAF6 DEGS1 DEXI DOCK1 DSG2 DST EDNRA EIF4A1 EIF4H EPAS1 ERMP1 EVI5L EXPH5 FAABTP FAM43A FANCE FBXL2 FKBP2 FLNB FZD5 GAR1 GCLC GGT6 GTF2E2 HACE1 HGS HIP1R HNRNPA2B1 HOOK3 HSPA4 IRX1 IRX5 ISY1 ITGB1 KDSR KLHL28 KRAS KRT15 KYAT3 LGR4 LOXL1 LRIG1 LSM1 LY6G6D MAP3K4 MAPK6 MED27 METRNL MGLL MSN MTF1 NAP1L1 NCAPD2 NCBP1 NICOL1 NNT NRCAM NUAK1 NUP85 OBSCN OGT P2RY2 P4HA2 PAPSS1 PCNP PDXP PLSCR4 PMEL PPIL1 PRMT5 PTGFRN PTPRF RETSAT RHBDF2 RHOV RNASEH1 RND2 RND3 RNF38 RPL6 RPRD2 RXRA SCPEP1 SDHC SESN1 SFXN5 SLC4A3 SLC66A3 SLN SNAI2 SNRK SNRNP35 SNRNP70 SNTB2 SOX9 SRD5A1 SRSF5 TBC1D8 TGM3 THBS2 TM7SF3 TM9SF1 TMEM109 TMEM185A TNFAIP1 TRAK1 TTC32 UBA5 UBE2D4 VANGL2 VEZF1 VGLL4 WLS YRDC ZBTB4 ZDHHC17 ZFAND2B ZMYND19 ZNF184 ZNF35 ZNF668 ZNF704

Column: 12895_2017_54_MOESM1_ESM.xlsx-TabS3_Target_Prediction-Unnamed_1
Genes (204): ACTR6 ADORA2B ADSS2 AK2 ALDH6A1 ANKLE2 ANKRD10 ANKZF1 ANOS1 ARGLU1 ARHGAP17 ARPC5L ATP1B1 BAMBI BARX2 BBC3 BNC1 BPNT1 CALCB CAPG CAV1 CBR4 CBX1 CCNY CDC42 CDH13 CDH3 CDK5RAP3 CEMIP CFAP144 CHCHD2 CHSY1 CLSTN1 COL17A1 COL18A1 COL4A1 COL4A5 COL4A6 COL5A2 COL7A1 COPS3 CORO1C CPLX3 CREB5 CRYL1 CTDNEP1 CTTN DCAF12 DCAF6 DEGS1 DEXI DOCK1 DSC1 DSG2 DST EDNRA EIF4A1 EIF4H ENSA EPAS1 ERMP1 EXPH5 FAABTP FAM43A FANCE FBXL2 FKBP2 FLNB FXR1 FZD5 FZD7 GAR1 GCLC GGT6 GSPT1 GTF2E2 HACE1 HGS HIBADH HIP1R HNRNPA2B1 HOOK3 HSPA4 IRX1 IRX5 ISY1 ITGB1 JADE1 JUN KDSR KLHL22 KLHL28 KRAS KRT15 KYAT3 LAMB3 LGR4 LOXL1 LRIG1 LSM1 LY6G6D LYG2 MAP3K4 MAPK6 MCL1 MED27 MEIS2 METRNL METTL3 MGLL MSN MTF1 NAP1L1 NCAPD2 NCBP1 NICOL1 NNT NRCAM NUAK1 NUP85 OBSCN OCRL OGT P4HA2 PAPSS1 PARD6G PCMTD1 PCNP PDXP PHF1 PIAS2 PKP3 PLAA PLEKHA2 PLSCR4 PMEL PPIL1 PRMT5 PTGFRN PTPRF RBM17 RETSAT RHBDF2 RHOV RNASEH1 RND2 RND3 RNF38 RPL13 RPL6 RPRD2 RXRA SAP30L SCPEP1 SDHC SERPING1 SESN1 SFRP1 SFXN5 SH3PXD2B SLC4A3 SLC66A3 SLF2 SLN SMARCA4 SNAI2 SNORC SNRK SNRNP35 SNTB2 SOX9 SPR SRD5A1 SRSF5 STAT5B SVIL TBC1D8 THBS2 TM7SF3 TM9SF1 TMEM109 TMEM185A TNFAIP1 TP63 TRAK1 TTC32 TUT4 UBA5 UBE2D4 UST VANGL2 VEZF1 VGLL4 WDR12 WLS YRDC ZBTB4 ZDHHC17 ZFAND2B ZMYND19 ZNF184 ZNF35 ZNF668 ZNF704
